Gene lists read by software from the paper's tables and supplementary files (Rummagene). Names were converted to human gene symbols, whatever the organism studied; row order is not kept.

Genes (36): ADIPOQ, ADRB1, ADRB2, CAV1, CEBPA, CEBPB, CEBPG, CIDEC, CPT1A, CYCS, DGAT1, DGAT2, FABP4, LEP, LPL, NRF1, OXR1, PLIN1, PLIN2, PLIN3, PLIN4, PLIN5, PNPLA2, PPARA, PPARD, PPARGC1A, PPARGC1B, PRDM16, SIRT1, SLC2A1, SLC2A4, TFAM, UCP1, UCP2, UCP3, VDAC1
Column: pone.0073680.s010.docx-0-Gene_Symbol
Caption: Real Time PCR 384 well cycler and fluorescence plate reader from Applied Biosystems (see **Table S2**)  Gene symbols and corresponding TaqMan assay IDs provided by Applied Biosystems used for microfluidic card real-time PCR analysis. (DOCX)  Click here for additional data file

Paper: PMC3770677
